Paper: PMC11451059
Gene lists read by software from the paper's tables and supplementary files (Rummagene). Names were converted to human gene symbols, whatever the organism studied; row order is not kept.

Column: 40104_2024_1089_MOESM1_ESM.docx-0-Primary_antibody
Genes (7): NQO1, UQCRC2, SDHB, HMOX1, ATP5F1A, NDUFV1, HSPA5

Column: 40104_2024_1089_MOESM1_ESM.docx-3-Target_gene
Genes (6): ATF6, EIF2AK3, ERN1, ATF4, HSPA5, DDIT3
